Paper: PMC8632241
Source: Rummagene, which extracts columns of genes from supplementary tables. Genes are given as human symbols even where the study used another organism, and not in the table's order.

Column: DataSheet_2.xlsx-S4_curves-Unnamed_1; DataSheet_2.xlsx-S4_curves-Unnamed_3; DataSheet_2.xlsx-S5_repeat-Unnamed_1; fimmu-12-765898.nxml--Gene_Symbol
Caption: Click here for additional data file
Genes (46): ADAM17 ANXA1 ARG2 ATM CCL5 CD14 CD163 CD274 CD33 CD40 CD47 CD70 CD74 CEACAM8 CX3CL1 CXCL10 CXCL13 ENTPD1 FAS GAPDH HAVCR2 ICAM1 ICOSLG IL18 ITGAE LGALS1 LIME1 NFKB2 NT5E PDCD1LG2 PECAM1 PSMA1 PTGS2 PTPRC RIF1 STAT1 STAT3 STAT6 TAP2 TNFRSF14 TNFRSF17 TNFRSF9 TNFSF9 VCAM1 VSIR VTCN1

Column: DataSheet_2.xlsx-S7_mAb_characterization-Unnamed_1
Caption: Click here for additional data file
Genes (43): ANXA1 ARG2 ATM CCL5 CD14 CD163 CD274 CD33 CD40 CD47 CD70 CD74 CEACAM8 CX3CL1 CXCL10 CXCL13 ENTPD1 FAS GAPDH HAVCR2 ICAM1 ICOSLG IL18 ITGAE LGALS1 LIME1 NFKB2 NT5E PDCD1LG2 PSMA1 PTGS2 PTPRC STAT1 STAT3 STAT6 TAP2 TNFRSF14 TNFRSF17 TNFRSF9 TNFSF9 VCAM1 VSIR VTCN1
